Paper: PMC12333945
Source: Rummagene, which extracts columns of genes from supplementary tables. Genes are given as human symbols even where the study used another organism, and not in the table's order.

Column: jciinsight-10-182050-s175.xlsx-pantherGeneList_mes_AFs_DEGs-Mapped_IDs
Genes (836): PSAP, PNISR, EMC7, FAM180B, VEGFD, PODN, MFAP2, CYP27A1, PTGDS, ECM2, CCDC80, NUCB2, UAP1, TMEM59, ABCA1, PTGIR, GAS1, IFNGR1, TMT1A, TMED9, GFRA1, PROS1, IER3, PLAC9, OS9, ZC3HAV1, MYADM, HAS1, CYP7B1, RBBP6, FAM133B, EPHX1, TCF21, TRIB1, CITED2, FGF7, ECM1, GADD45B, LY6E, WAC, CERCAM, REXO2, COL13A1, GPATCH2L, HEG1, PRCP, ITGBL1, CES1, PCOLCE, OLFML2B, CXCL12, AKAP13, MVP, FAM3C, CCL11, FUS, SPINT2, CADM3, CCL13, MAST4, PCOLCE2, THBS1, PHF14, MYOC, CLEC14A, TMBIM1, MLXIP, LDHA, NAMPT, CPXM1, MFAP4, COLEC12, GDF15, BNC2, SAMHD1, LMO4, KIAA0930, TSC22D2, SCARA5, IGF1, SEMA4A, STMN3, LRRN4CL, ENTPD1, LIMCH1, SLPI, ACVRL1, MYH10, ABCA9, KLF4, NECTIN2, HSPA1A, EMP2, RCN3, FBN1, RNH1, NPR1, JUND, F2R, HSD17B11, NR4A1, CPQ, RBMS3, FCGRT, AKR1C3, FGFR4, AOX1, PPP1R15A, PAM, SRSF5, SRSF11, SAT1, GABARAPL1, EFEMP2, HYCC1, THY1, TGM2, USP53, LEPR, PDPN, ENAH, PCDH7, GINM1, OSTC, CXCL2, SEC31A, ABI3BP, MAP3K2, DAAM1, ZFP36, ZNF385A, TXNIP, P4HB, BAG3, SCN7A, SLC38A2, NEGR1, ICAM1, MMP2, CPE, IGFBP3, SNAI2, BICC1, ANGPTL4, BTG2, IP6K2, SCPEP1, C16orf89, VCAN, DST, OGN, FOSB, CEBPB, TMX4, PI16, ETV1, MFAP5, MYC, AHNAK, MEOX2, ZFP36L2, THBS2, ANKRD35, RAI2, CLDN11, PTK7, FOXO3, NDN, SNRNP70, PIM1, FAIM2, DDAH2, TNC, BHLHE40, HM13, VMP1, ANG, ERP44, FGFR1, GSTM3, GPNMB, HERPUD1, MAF, SDC2, DDIT4, DNAJA1, LSP1, AHI1, SLC39A13, CCND2, LUM, TMED3, C7, TCF12, MXRA5, BDH2, OAF, PMP22, LGALS3, ABCA6, NRP2, RBM25, PLIN2, ANGPTL2, TMEM176B, PPIC, F3, GDF10, SERPING1, BIN1, GEM, HTRA3, MCL1, SMPD1, PGM3, NFAT5, INTS6, A4GALT, DAB2, CCPG1, RGS3, TMEM119, SOD3, PRDX4, FBXO32, CTSH, MID1, COL1A2, MXRA8, GOLIM4, RND3, FZD1, TSHZ2, LAMB1, S100A6, SPTSSA, TP53I13, HMCN1, SLC43A3, PGRMC1, ITIH5, CXCL1, RAMP2, PDIA6, BASP1, CD63, TMEM109, DBN1, RARRES1, PTGFRN, DDX3X, EMP1, LRPAP1, QPRT, SFRP4, SLC27A3, LTBP1, LXN, ATRAID, LDLR, SCRG1, IL6ST, CSRNP1, RUNX1T1, OMD, ODF2L, PLBD1, RCAN1, EGR2, TCEAL7, FKBP10, DKK3, LAMA4, MMP19, NPNT, GLT8D2, ELN, PLEKHA5, IKBIP, CBR3, ITM2B, CLEC2B, CCN5, CLIC3, GFPT2, FOS, CHDH, RBM39, SRSF10, ADAM9, HEXB, CTSL, SPARC, SCARB2, ARL6IP5, CD82, PLAUR, ZNF106, ANXA2, MARCKS, TMEM165, NFIA, S100A4, MAGED1, HAS2, ATP6AP2, SLC1A5, C1QTNF3, CFI, RPN2, RARRES2, ARIH1, ST3GAL1, TCIM, EEA1, DCN, ANK2, TGFBR2, TM2D2, AKAP9, NFIB, SLC19A2, KLF6, CRABP2, APOD, LOXL1, ABL2, C1orf21, SELENOP, SLC38A5, IL33, C1GALT1C1, LAMA2, SLC39A7, TIMP1, HSPA1B, LGMN, SEMA3B, TCF7, C11orf96, SOCS3, ARF4, KCTD12, LMNA, EMP3, DIRAS3, SRPX2, C1QTNF2, SGCD, NTM, PGRMC2, SFRP2, ADAM12, OLFML1, SDCBP, GSTM5, SH3PXD2B, ARRDC3, GPRC5A, LITAF, P3H1, ALDH2, CYBRD1, EMILIN1, ASPH, SF1, COL14A1, IGFBP5, SSC5D, TSPAN8, WNT2, SMIM3, ANXA7, ENG, SMIM14, LOX, SERINC5, NUCKS1, OLFML3, COL6A2, HIF3A, CST3, FHL1, PDIA3, SPSB1, FBLN5, UBC, TNXB, CYP1B1, TDO2, S100A10, PLTP, SRGAP1, CHST12, PPIB, NABP1, MTDH, NFKBIZ, SERPINE1, PHGDH, RGCC, SFT2D2, CTHRC1, THBS3, FAP, SPON2, UGDH, KDELR3, STEAP2, SHC1, MOXD1, PLSCR4, SRPX, DUSP1, CCL2, CHRDL1, PLA2G2A, HSP90B1, IFITM1, SFRP1, COL16A1, ZFAND5, SEC63, NEBL, ANGPTL1, ZBTB16, NPDC1, SSPN, PYCR1, ARHGAP24, SERPINF1, LTBP4, CALU, SPOCK1, TMEM108, MGP, MPZL1, C5orf15, FKBP7, CXCL14, AK3, EMID1, ALDH1A3, TIMP2, THBD, CLIC2, NKTR, PRAF2, NFKBIA, STAT3, IL15RA, DPYSL3, SLC3A2, LAMC1, LAPTM4A, COL6A1, CTSO, PTX3, CHPF, RGS2, PAMR1, TNFSF14, VIT, IGF2, CD81, FNIP1, NBL1, HTRA1, PTGS2, CCBE1, JUNB, COL5A2, PROCR, HGF, TMEM98, TMEM59L, CALHM2, BAMBI, C1S, FIBIN, C1R, OSBPL8, CD59, FMO2, MTCH1, CLMP, TNFSF13B, TMBIM4, MAN1A1, PBX1, WLS, TSPAN9, SULF1, TJP2, ANXA1, STEAP1, TNFAIP6, RBMS1, CLU, MDK, SH3BP5, MDFI, ADAMTS2, AKR1B1, AHR, DIO2, PGF, DEPP1, PID1, GAS7, RNF217, AHCYL1, NOVA1, RNF13, MRC2, PCSK5, COL5A1, AEBP1, ITGAV, USP18, BOC, CDKN2C, DNAJB1, MATN2, ADAMTSL4, INMT, MEDAG, NEDD9, ID2, WNT2B, ALDH1A1, LDAF1, LARP6, PLXDC2, AOC3, HNRNPA0, CKAP4, EID1, CD34, PRG4, TNFSF10, USP22, NT5E, ST3GAL4, PAPPA, CFH, FSTL1, LMCD1, EFEMP1, ZFYVE21, LTBP3, PLAT, DPT, G0S2, FBLN1, TMEM45A, RSRP1, IRS2, GOLGA4, COMP, CELF2, PHLDA3, OSR2, INHBA, GLG1, APOL1, BMP5, RHOBTB3, GOLM2, SPATS2, COL3A1, ANKRD28, IER2, SYBU, ASPN, PTGIS, LRRC17, FMOD, NFATC2, ECHDC2, ENPP2, PDGFRA, ABLIM1, SLC2A3, SPRY1, TIMP3, NR2F1, MMP14, PTGER4, NFE2L2, KLF9, DNAJB4, CAMK2N1, GLT8D1, ATF3, CPVL, PIGT, ACYP1, NAV1, ZBTB20, SEMA3C, ATP6V0E1, ABHD14A, NEU1, NFIX, ZNF503, LAMP1, TGFBI, VIM, GPC3, ADAM17, LIMS1, ANGPTL5, TMEM43, CCDC102B, DDX17, ABHD5, FMO3, TPST1, TNRC6B, MAMDC2, ANGPT1, PRSS23, ADAM33, SOX4, MGST1, GLUL, ANKRD10, TRIP10, FBLN2, PLD3, SERPINH1, EGR3, TGFBR3, PEAK1, LGALS3BP, IGFBP4, MYDGF, RPS4Y1, S100A16, RGMA, GSN, PIEZO2, S1PR2, APP, WIPI1, SH3PXD2A, CD276, TFPI, MMD, CCDC186, ENC1, DAD1, TSC22D3, GNG11, SURF4, TNFAIP3, PENK, A2M, KLF10, AGTRAP, SAMD4A, TRAM1, S100A13, LMAN1, FAM114A1, AKAP12, ITGA8, SPARCL1, CD248, PDLIM3, LSAMP, MAFB, TSC22D1, COL15A1, RCN2, GULP1, P3H4, NDNF, TPBG, CA3, C3, TMEM100, SLC40A1, SOD2, UBE2E3, IFRD1, PTPRS, LRP1, MMP23B, NNMT, RECK, NRP1, BMP4, IRF1, FKBP11, RNF24, RORA, CTSF, APCDD1, PLEKHH2, REL, MBNL2, PRNP, CRLF1, PLK3, ERRFI1, PLPP3, COL6A3, RTN4, PRELP, SPTBN1, PRRX1, CBR1, COL1A1, ARL4D, CTSC, GPX8, ABCA10, SNED1, MACF1, PLOD2, JMJD1C, PODNL1, SLIT3, PDE4DIP, QSOX1, ZMAT3, AKR1C1, CD55, N4BP2L2, ROBO2, PIK3R1, SMARCA2, PLPP1, ROBO1, HSP90AA1, SLIT2, LAMP2, JUN, POSTN, FN1, CD99, EGR1, P3H3, HMGN1, RSPO3, VASN, NUPR1, ACSL3, OMG, FLCN, VSIR, FGL2, TPPP3, ABCA8, NUCB1, CLEC11A, CD44, B4GALT1, IL6, CDH11, CPXM2, BCLAF1, PSIP1, ADM, SQSTM1, SGK1, COL8A1, ATP1A1, AFF4, CFD, SPON1, HSPH1, GADD45A, HSPA5, PDGFRL, NKD2, TNFAIP2, CEP126, ANXA4, IFI16, ISM1, TTC3, HILPDA, RBP1, IGFBP6, ITM2A, P4HA2, SMPDL3A, HIF1A, MTUS1, SLC44A1, LIMA1, PDLIM4, ADD3, RUNX1, CCNL1, ISLR, FOXO1, FHL2, RRBP1, TAX1BP3, ARID5B, DCLK1, RTN3, SVEP1, CH25H, F13A1, SERPINE2, PLXDC1, ZYX, TCF4, F10, DDR2, GALNT15, SDF4, YBX3, ADH1B, RCN1, TMEM176A, PLAGL1, MGAT1, KDELR2, TSPAN4, WSB1, SNX9, VAT1, TWIST2, TMEM87A, HSD11B1, ZFP36L1, IL1R1, BRD2, REV3L, NFIC
